Paper: PMC13606907
Source: Rummagene, which extracts columns of genes from supplementary tables. Genes are given as human symbols even where the study used another organism, and not in the table's order.

Column: v1.xml-Table_A3-Target; v1.xml-Table_6-Target_Protein
Genes (12): HTR7 PARP1 RAC1 HTR2C GSK3B CHRM1 ESR1 HTR6 MAOA PIK3CA JAK2 EP300
